Paper: PMC5061051
Source: Rummagene, which extracts columns of genes from supplementary tables. Genes are given as human symbols even where the study used another organism, and not in the table's order.

Column: v1.xml-Table_1-Locus
Genes (8): LRRK2, PLA2G6, PRKN, ATP13A2, FBXO7, VPS35, PARK7, PINK1

Column: v1.xml-Table_1-Gene
Genes (12): LRRK2, SYNJ1, ATP13A2, GBA1, VPS35, SNCA, PARK7, PANK2, DNAJC6, DNAJC13, PLA2G6, FBXO7
